Paper: PMC9051620 (part 2 of 5)
Gene lists read by software from the paper's tables and supplementary files (Rummagene). Names were converted to human gene symbols, whatever the organism studied; row order is not kept.

Column: mmc6.xlsx-A_H3K4me3_subsets_ESFnor-hyp-ESF_RNAseq_hypoxiaDOWN
Genes (1061): EMP2 PGAP1 PHLDA1 TRIP12 PNPLA3 SLC7A2 TMEM63A RNF24 ZNF432 SMYD4 CLEC2B PLEKHM3 KIAA1549L RBP5 MBOAT1 CSF2 RIPOR3 BTN2A2 ARMH4 ARHGAP25 C1QTNF1 CCNT1 ACSS3 SLC2A11 ITGB3 TGM2 C1S MTMR7 ZZEF1 NHSL1 MEF2C RAD54L2 JAK1 KIAA1549 CPED1 KLHL24 CTSS GK GRIA4 MTSS1 COL12A1 SLC13A4 AKAP13 E2F7 TFRC SLC6A15 KIRREL1 P4HA3 ABHD16B DISP1 SLC17A5 YPEL1 ZKSCAN8 KCND2 PPM1K ARHGEF3 SCUBE2 SIRT4 REV3L DRC3 CASP4 COL7A1 PROS1 PSD RPS6KA2 UBR4 PGS1 ADAMTS5 ARNT2 CCDC68 KCNAB1 RNF213 SULF2 PIK3IP1 NECAB1 ANPEP HS2ST1 TRPA1 SEMA6D SLC40A1 IFI44 NETO2 PHC2 RAB31 A4GALT AMBRA1 TMEM200A TIPARP TNFAIP6 PRKAR1A CEMIP IQGAP2 CUBN MYO1D UBR5 PITPNC1 CPNE7 LAMB1 RUNX2 FAXDC2 TNFRSF19 RTL6 CCDC74A WDR91 AFG2A DGKD PER1 SOCS3 VPS13D DUSP4 CXCL8 TRAF3IP2 VWCE IFITM1 SUSD3 EDNRA SGIP1 RAC2 SEMA4C SALL2 IL4R ARSL REL STAT2 CTSK MOB3C C14orf132 DIO2 CAMK1G ITGA1 MROH1 PTPRE ZNF570 FAM167A CYLD ADGRL1 APBA1 PCDHGA6 GRIN2A DGKH CAMK2A EPHB1 ZNF385D NRG4 GRAMD1B PCDHB14 PTPRJ SIPA1L2 BCL2L11 FAP COL9A2 ETV1 ZNF214 RNF144A THBD NAMPT MFSD6 SP4 OAF RGCC HBP1 SDK1 KALRN JADE2 MAN1A1 ABHD2 PRKG1 UPP1 KLF13 ABHD17C NT5E TENT5C MMP1 POMK CREBRF HTRA1 TYRO3 ZBTB40 TFDP2 N4BP2L1 RYR3 BMP2 MLPH DYNLT4 TFB1M CDYL2 FRRS1 TMEM86A ITGB8 ABCA9 EHD3 AUH MAP3K4 SOCS5 C1QTNF7 GLI3 TDP2 ZNF474 BMERB1 GREM2 STAT5A P2RX4 BAZ2B RCC1L SVEP1 ZBTB34 TNFRSF14 LPAR6 BIRC3 CCNI STAG3 NDRG4 OAS3 CPM UST CTSB ASB1 HS3ST3B1 KCND1 LRRK2 FMN1 WDR81 ATP8B4 TMX4 ZNF521 PRKDC TCF7 TRIB1 TEP1 PCDHGA11 SH2B3 RGS2 TRPS1 ALG11 COL6A3 DUSP10 TBC1D8 EFCAB13 TMT1A NUP160 IL6 NRP1 DAPK2 CYGB ANKH DRC2 ZNF697 TMEM185A LRRN4CL IRF1 HTR7 NPC1 TFAP2C SYNE3 COLEC10 ITGB5 LARGE1 CARD19 RAB27A C1orf115 ZBED6 CFAP126 HIP1 PHC3 GAB1 UBXN7 BDKRB2 ARHGAP35 COL5A3 SMCHD1 CDCP1 SPRY2 ABCA13 AGPAT4 ABCA1 TMEM140 CPSF1 GTPBP1 SIN3A HES1 ANKRD10 RGL1 ASXL2 TMEM26 PDK4 SPTBN2 ABCD4 TET3 PCNX1 BMF INCA1 GIPR MYBPH KLHDC8B SBSN MMP16 BACH2 MREG MBNL3 ITPR2 LMBR1L PNPLA7 ARRDC3 SLC20A1 COL18A1 VWF CNIH3 ALDH1A3 MYO5A ZNF517 SLC16A7 PLSCR1 POR RIPOR2 PTPRK PLEKHM1 INSR TBC1D16 RESF1 CXCL1 EEPD1 FRMD5 SLC7A11 HECW1 ACER2 WDR45 RFTN2 MME HSD11B1 AFDN RENBP DUSP6 SBF2 SLC26A6 LAMA1 SHC4 PLAUR SMOX METTL13 SPATA13 GPRASP2 HPCAL1 PHKG1 CCDC78 GNG2 LRP4 NR1D2 AP3M2 MITF TBX3 ZNF816 STRIP2 WDR37 KLHL15 PAG1 MTX3 WDFY3 NPHP4 TMEM38B IGF2 EPHA5 HMOX1 NR4A2 DTNA CACHD1 HERC1 DNALI1 QSER1 N4BP2 EGR3 SAT1 AKR1B1 MBP SEMA5A UNC13A NBPF9 MAF LHFPL2 ZBTB21 SYT7 PLA2R1 DLL4 AEBP1 TTN SERPINB2 NR2F1 CA11 SLITRK4 ZNF497 SLC26A2 FERMT3 INSYN2B HIVEP2 SYTL4 AK5 SNX29 MAP3K8 PINLYP DDI2 SCG5 CHRM2 RHBDD2 MAFF LIMK1 KLF3 SLC23A2 CRYM ENTPD1 TPCN1 FER1L6 HTT GPR183 WDR35 CYP27A1 ADAMTS4 CRYGS ROR2 NBL1 F2RL1 SLC35F3 STEAP2 GDNF RAB38 HMGXB3 TP53BP1 ATP11A AMPD3 RNF168 ARMC9 SLC1A2 ZNF322 PPM1L ASB13 CLTC PLD1 APOL6 DENND4A EXTL3 ZNF808 SLC39A8 GPR137B TMEM169 RASA2 RICTOR RAB27B DENND2A CROT HACE1 DGKI ZNF175 TMEM119 IGF1R GBA1 MMRN2 CTSL DOCK5 IP6K1 TTC29 G0S2 DCN PNP C1orf216 ZNF75D ARHGAP42 TMEM154 BCL2 MXRA5 UVSSA CCDC74B PIK3CD LYST TNFRSF11B ATP2B1 MAP4K4 BTN3A2 ITGA4 RBP1 TBC1D4 SLC12A6 SRPX2 PHACTR2 SLC35F2 BICC1 SLC35E2B SLC26A1 GULP1 PRKAR2B CARD16 ADGRL2 LIF ELFN1 ATG2A AR ARL4C CD276 ADORA1 ST6GALNAC2 LRBA IL1R1 NUMB DENND4C LDLR SPHK1 PDPR DENND6A BOC CADPS2 RPS6KA3 CBL SERINC5 RNF128 TNFRSF10A CHI3L1 BRAF PDGFD CERK SMIM3 PTGER4 IGF2R RASA1 TEF TRIM2 PLAG1 PDGFRA FMNL3 UCN2 APOL4 ARID1B ARHGAP44 NALF1 YLPM1 CDHR3 NRIP3 HMGA1 BMPR1B GCHFR ARSG EBF4 CYFIP2 ATOSA KIF5A PDE7B CPEB4 PCSK7 VDR AKAP19 IKZF2 B3GALNT2 MAP2 BAALC MMP10 NTN1 SEMA3A OSMR DCSTAMP PELI2 SNX13 TRIM25 PLA2G4C TMEM35A TRPV4 MAPK13 DDX60 COL14A1 SESTD1 GRIA1 AKAP6 USP49 GNL1 SLC9A5 NPTX1 MYCBP2 RASSF8 KLHL5 EML5 REN CTNS JMJD1C AGO2 SLC14A1 NEO1 RELL1 ZNF740 L3MBTL3 CERKL NEURL2 PLEKHA8 CYP51A1 HTRA3 STX1B IL19 S100A1 GNG11 IL24 SLC12A7 ZDHHC20 PIKFYVE CSMD2 GABRE HERC6 TNFRSF21 ABHD5 TERT SPRED3 ZNF608 YPEL4 CBX7 ZBTB41 CNOT1 ZNF736 CD163L1 TM4SF1 HEY1 SMCR8 ZNF549 MGP GJC1 RASGRF2 LRRC32 IRAK2 RPS6KA5 GSAP SLC7A7 CD9 KLHL23 MMP3 LAMA2 IFI30 BLTP1 CLDN11 TFPI2 PARP12 PCDH18 PER3 HOOK3 ABLIM3 GRAMD1C SPRY4 ECE1 GPRASP1 MYLIP ZNF836 OPN1SW NTNG2 FKBP5 LNX1 SLC7A8 CTDSP2 ADAR MDGA1 MAML3 RASL12 RNF157 SOCS2 MANBA TRAF2 ARHGAP24 EDEM1 PENK FCMR MMP11 GPR68 KLHL28 F2R NBEAL1 ELK3 ANTXR1 RIN2 TMTC1 CLXN SETX SALL1 SLC43A1 LEF1 INSIG1 HECA MAPK10 SLC4A4 SCARB2 ZBTB38 PTGER3 GAB2 GEM PDE4B PLCG1 NCKAP5 TCP11L2 PXYLP1 GLUL ERN1 PPTC7 EMP1 DNAJC3 BPTF BDH2 SLC43A3 CSF1R DOCK4 PLTP PLCL2 NOMO2 H6PD CPEB1 TSPYL2 FYCO1 ARRB1 ZNF462 COL13A1 GPR153 TLE3 SIK2 SNRNP200 PCDHGA7 FBXO32 ZPLD1 ZNF573 PRCD SFT2D2 PTGER2 FGF7 ABCC3 ABTB1 TMEM132B NR2C2 APCDD1 NRIP2 HUWE1 ICAM1 ZNF417 CLMP PTGS1 PRSS3 TMTC4 AMY2B MMP14 DGLUCY SLC11A2 SNX9 STX3 CCDC40 KLF9 LEPR PSMG4 TTC21A FRAT1 PDE1A MAP3K5 ATP9A OTULINL ATP2A3 ACVR1 EIF3C CXCL2 MTF1 CHD7 ZSCAN2 SOD2 CSGALNACT1 ITPKB THEMIS2 GTF3C4 PSD3 ENPP1 OLFM1 TRPC6 SIK3 DYNC2H1 TPBG CPXM1 S1PR3 CREB3L2 SLC20A2 ADAMTS14 SNX8 KITLG SH3RF3 VASH1 TIPE1 SLC22A23 ATP7A SYNJ2 SRGAP1 NID2 RGL2 DPP4 SLC37A2 TSSK4 ST3GAL1 ERAP2 RNASEL PGPEP1 KNTC1 CXCL3 KIF26B PBX1 HDAC9 PTPN14 EGR1 ZFYVE26 SLC6A6 SWT1 PTN EIF2AK3 PFKFB4 MAPK6 GSTO2 IL17RB CASP1 MALL ANTXR2 CDH24 ADGRA3 SPATA6 PASK PTPRU GPNMB ITPR3 ZNF618 NEU3 PLK3 SLC22A4 TMEM156 PRDM1 CDH13 GSTO1 RARB EML1 SSX2IP PAMR1 PARP14 SOX5 CLCN5 CABCOCO1 DDR1 PDP2 TENM4 PDGFRB STAMBPL1 SLC25A25 GALNT15 C3orf80 RGS20 TBX2 PRXL2A UBE2L6 TSPAN6 GPR161 ZNF813 RIMS2 NFIL3 KCNK1 USF3 BLTP3B ATG16L2 HMGA2 ITPRID2 PAQR8 AFF1 MTSS2 CD82 CHST11 IGFBP5 PHIP STXBP5 GLIS1 ITPRIP RALGAPA2 SLC51A AMOTL1 BIRC6 ATG2B PCDHGB4 COL24A1 SLC5A3 SEMA6C C22orf23 CASP12 TRO GPRC5B ATRNL1 CRMP1 ZDHHC14 NFKBIE CD109 RBM47 TXNDC16 SLC39A10 LRP10 SNX32 SH3PXD2B ZHX2 SYT11 IL33 CLIC2 DDX60L ACE CHST2 SYT1 LRIG1 PLAU ZNF587 WDR19 LPXN AKAP12 CCDC57 MCTP1 COL10A1 MMP19 LHX4 DDR2 ERO1B VPS13B DNHD1 PCDHGB3 SATB1 PPARA TNFRSF1B GFPT2 OLFM2 AASS MRTFB EDEM3 SVIL MACF1 SLC9A3 DLK1 XRCC3 HAVCR2 APOE NEDD4L CFLAR EGFR SCG2 CADM4 APLP2 FAM107B DOCK1 ARHGEF28 RGS3 ADGRG1 CTSF ABCA6 GPATCH2L CYTIP ANGPTL2 SHANK1 IFIH1 AHRR CCND2 C2CD2 JUP STAP2 ABCC4 SOD3 EPHA1 IL15RA HGF ARHGEF12 SORCS2 ITGA2 CALML4 VAC14 TSPAN13 SULF1 KANSL1L MYO10 PLIN2 STAG2 TMEM132A RELB LRRC8C SQOR FOXO1 MAPKAPK2 SLC9A9 RNF152 TMEM158 NID1 SHF ARMCX4 SEC14L2 PI4KA NPFF TEKTIP1 MICAL2 MT-ND6 PKIA GMPR UBE2E3 TFPI GNB4 ACVRL1 OLFML2A IL1RN STEAP1 TGFBR2 ANKRD50 AVIL ADAP2 IL1B SLC16A6 WHRN NHS DCHS1 MLKL WLS ZC3H12C PCDHGA9 ETS2 EPS8 C1R IL7 ATG14 ETV4 ACP5 ZCCHC14 C1RL THSD4 WIPI1 TMEM51 DOCK6 FGFR1 SERPING1 TNS3 ZNF141 AFF4 FOS ABCA8 FLCN PTHLH TTC39C LIFR OXR1 STC1 NPR3 SARNP MAVS SELENBP1 SLC4A7 XYLT1 PLPP2 TAF1 FAM227A CLIP2 ZSWIM5 DOK6 PCDHGB7 GDPD1 TSPAN14 FNIP1 DCBLD2 CTC1 ARHGAP22 PTPRD MTMR4 VAT1L TRIM52 MAST4 ANKRD44 ITPKA SCFD2

Column: mmc6.xlsx-B_Disease_gene_lists-Rekker_2017_UP_992
Genes (937): FAM110D ZNF541 G0S2 CASP1 GMFG EFCC1 CARD6 TSPAN18 TMC6 P2RY6 SASH1 GIMAP5 CPNE8 MGST2 TTC24 RASSF3 NAP1L2 KLHL4 NIBAN1 TESC MYOCD MT1M RAB29 PHACTR3 B3GALT2 ESR2 SMPX KRT18 PPP1R13B STON2 TUBA4A PEAR1 P2RY8 TRABD2B GPC3 ZNF366 GATM DLL4 NRN1 TM6SF1 GALNT18 COL10A1 CCDC39 SH2D4A SHANK3 SVIP LDB3 TIPE3 CCDC110 CADPS2 PTPRZ1 TRABD2A FOXP1 CCDC68 PTGIS CHL1 RNF182 RSPO2 ABCA8 CCNO SLC44A3 NEURL1B FAM167B ST6GAL1 GRAMD1B PDLIM5 LAMC2 PALMD F2RL3 ZNF521 NFIB FCN3 ARL4C MFNG GCKR NPR1 SELP SOX18 SGSM1 COLGALT2 CFH GRM8 ITGA7 HSPB8 LMCD1 RASIP1 TINAGL1 EBF2 RARRES2 ABCA3 FZD6 MILR1 TIE1 PKP4 JUP PROSER2 SOX17 CITED4 ACSM1 BOC FAM180A ABCG1 ANXA1 KIAA1671 GPR146 NPNT SCARB1 AKR1C3 GIMAP8 ST8SIA6 NOSTRIN PDGFB LRMDA AVPR2 INPP5D ARHGEF3 MPP7 FUT1 GIMAP6 APOLD1 DNM3 RASGRF2 PLIN5 GAS1 DPEP1 FGL2 SBSPON AKAP12 IL10 BTNL9 LXN ADH1B EFNA1 NEBL FILIP1 SERPINA5 PERP GPIHBP1 ADAMTSL3 ZBTB7C CCN2 ADAMTSL1 FABP4 SELL PTPN5 SPATA12 CGREF1 PLCB4 ASPNAT VWF SNCG GJA4 KCNC4 BAALC FHL5 TAL1 EMP2 SERPINA3 VAX2 KIF17 SLPI FCMR DSC3 PCED1B LHX9 EPHA4 SLC1A3 DYNC1I1 MYCT1 TM4SF1 VSIG2 LAPTM5 MSR1 GRIN2D LTF NLRC5 TEK CRIP2 NPTX2 FGR SACK1F CASP12 TLR3 GCNT2 STK32B ITGB4 NR1H4 WBP1L ITGA11 LMO7 LDHD HP P4HA3 DENND3 ITGBL1 SLC35G2 CCDC3 LRATD2 CD36 DIRAS3 F8 MECOM PDK4 JPH2 MIXL1 GATA4 DEPP1 CDON STAR ENPP4 ZNF418 GRP TSC22D3 ABCB1 CADM1 CCSER1 SULT1C2 PRUNE2 TMEM88 CYBRD1 ZNF154 ALOX15B NGEF GPER1 AQP9 ECRG4 BST2 MEF2C RAPGEF5 SLC6A1 CRHBP ARAP2 FGD4 GDF10 SGK1 ZNF671 ACKR3 CD6 C7 INSYN2B TIMP3 HCK AKR1B10 CCM2L LIFR MTARC1 NEDD9 NTRK2 ESM1 LRRC2 C6orf141 FAM124B ADGRF4 JAKMIP2 WIPF3 CIITA LRRC32 EBF3 RTN4RL1 TSPAN7 MCF2L MKX ARL11 DMKN GATA6 ECSCR TMEM51 IL1B PIR ADTRP SELE FZD8 PRKCH KCNJ15 RUNX1 FAM13C FLNB ICAM2 SORBS2 TAFA2 TMEM221 ENPP6 ACKR1 SEC14L1 C1orf115 BMPR1B LRCH1 INHBB ADIRF MDFI PTGER2 IFI44 EEPD1 MPZL2 ARHGEF28 STEAP4 AQP1 PLAAT3 PDE2A PTPRM CRACDL KIF19 MAST1 SUSD4 PFKP HTATIP2 MYO1D NDRG1 FOXC1 SHISA2 SCUBE1 NDRG2 AREG PRSS2 TRIL GFRA1 DPYSL3 ARHGAP29 SLFN12L LYVE1 ARHGEF15 VAT1L BMP6 PRR5L TNFSF4 PIK3CG PLXNA4 NNMT KCNT2 DIPK2B MCTP1 RASSF9 SIGLEC11 CASS4 MYOZ3 THBD EXOC3L1 FLVCR2 ADGRG1 PPARG MN1 SMCO2 CD40 SLC4A4 TSPAN2 ATP6V1B1 CDA FBXL2 LY96 SYTL2 TCF21 MVP PRKAG2 KCNQ3 LRRC55 EVI2A CAMK1G NMNAT2 GPRC5C DAPK1 IL6R TDRD10 SH3TC2 EXOC6 CLEC4F YPEL3 PLSCR4 CD9 CD1D PROX1 ROBO3 PDGFA ATOH8 VDR FRMD4A UNC5A DNAJC6 ALKAL2 CRACR2B PLXNA2 EXOC3L2 HSD17B6 SEPTIN4 PLLP RUNDC3B CSF3R STAB1 PLN SLC22A31 MSRB3 TGFA WSCD1 CACNA1I RAPGEF4 PLCB1 MT2A KCNT1 SCG2 SMAD1 PDLIM3 ROBO4 ANGPT2 PODXL CLIC6 CCDC85A AQP3 CEMIP TACSTD2 HOXC6 ARHGAP25 GGT5 GABRA5 FKBP5 ITM2A GIPC2 GPX3 GPR142 SV2B S1PR4 BAIAP2L1 MAST4 CPNE7 VCAM1 TLR1 SLFN13 MMRN2 TGFBR3 SCN3B ADGRF5 CDK15 VSIR MET NR3C2 ITGA10 FST STEAP2 HMOX1 SYNE3 ICA1 CCL26 CDH5 TMEM255B CHRM3 RHBDF2 NR5A1 F11R TNFSF13B UBA7 CD200 PDZK1IP1 LCN6 RSAD2 RNF125 SPTA1 HOXC4 MCUB SH3BP5 AOX1 ATP8B1 GMPR DHRS3 CCDC178 LSR TMEM233 SPATA13 C4BPB NEURL1 AK4 DHH ACSM2B SERPINE1 FBXO32 ZSCAN4 EHD4 FAM107A CTHRC1 COL17A1 TMEM140 EMCN TMEM102 SLC5A4 SYNM KLF2 CD300E LIMS2 FRMD3 MPDZ SLC35F2 GIMAP4 CELF4 CASR MYO5C APOL3 SCN9A THRB IFI44L SLC7A5 SIGLEC16 COL4A3 SPOCK2 SOX7 PRDM16 TCF15 KRT8 TMEM176A PCSK6 SLC52A3 TMEM273 ADRA1B ACADL SCGB3A1 C1QB ST6GALNAC1 TFF3 KDR CD55 CA5A PIK3AP1 USHBP1 CAVIN2 FABP3 GIMAP1 ADGRL4 NTN4 ACSM3 BDNF EPB41 ABCA10 LHX6 BHLHE22 DMD SHB CLU SPNS2 STX3 ADCY4 PRND SLC38A1 HPCAL4 S1PR1 CLDN1 S100A10 MGAT4A COL8A2 CASQ2 GALNT15 DUSP6 MEGF6 FAM241A MAG AGFG2 NMNAT3 AOC3 GJC3 TCF23 CD47 HSD11B1 RBMS3 DCAF8L2 HOXD1 CDC42EP3 SORT1 CDH3 RARRES1 GPR88 PARVG GCNT1 SCN1B DTNA EPB41L4A ST8SIA4 CDKL2 ENPP5 FLI1 TGFBR2 MRC1 MEOX2 CMKLR1 CHN2 ST3GAL6 LOXHD1 TMEM74B GRB10 PTK2B FRY DUOX2 BEND4 MBP TMEM200C FMO2 RIPK3 DOK5 GPR4 FCGR3A APOA1 SERPINE2 CDH23 JPH3 PPFIBP1 VSNL1 TNFSF14 HTR1D TBXA2R AGTR1 LRRN2 C5orf46 SMPD3 ABLIM2 CPXM2 FLT1 ACTA2 SYNPO ARHGEF6 ELMO1 NALCN CHD7 JAK3 KIT TNFSF10 IL4R MSC A2M MCAM KLF15 AMHR2 SYN2 PHYHIPL CCN5 TSPAN15 TNFRSF8 NOS3 LNX1 RALGAPA2 GPM6A ACE KCNK5 APOL1 PLXDC2 KANK3 IRX3 AKAP6 DOCK9 TLR5 SYT15 TACR2 PKIA IL1RAP FMO3 NRK HMCN1 COQ8A C3 FOXP4 IFIT2 SCNN1B RALGDS ALDH1A3 FABP5 THBS2 SCN7A VIT NUAK1 LURAP1L PLA2G2A NFE2L3 SEMA6D LMTK1 SEMA6A PGM5 SMIM43 CDHR1 WNT2B AFAP1L1 RASGEF1B LCN10 HRCT1 SP110 AHR PLOD2 ABCA6 SWAP70 ADPRH CA4 CRIPTO DENND2D CHAD HS3ST1 CLEC14A IL3RA DSG2 NRP2 C3orf80 LGR4 SYNGR2 TJP2 CARD10 SALL4 EGFL7 DOC2A CLDN5 KLHL14 CMTM2 DRC11 C6orf132 DSC2 ZNF365 SGMS2 SLC16A11 ALOX5AP SLC28A3 C1QA CCDC88C IRAK3 FGFR4 FMO1 ART4 HHEX SLC39A14 SRGN KCNN3 HS3ST3A1 RTL3 GSAP SKAP2 MCF2 SQOR GRAP SYBU PIK3IP1 STEAP1 SERPING1 FZD4 LRRTM2 PTAFR SMAGP STARD8 DPF3 FAM110C LAMA1 PECAM1 FLT4 ALPK2 TIAM1 FIBIN WSCD2 TAGLN ARHGEF37 SPAAR CTNNAL1 HERC5 RFLNB PIK3R6 DOCK8 PRELP CHI3L1 CNTNAP4 CILP2 CYTL1 APOD C1QTNF9 MTSS1 PTPRB NCAM1 RYR3 RAB3B THBS4 PNOC TCEAL2 CNTN6 CCDC69 PLEKHA7 ARL4A NFASC COL9A3 ALPL RYR2 NOD1 ANGPT4 TNFRSF10A ADGRG6 BMAL2 AMIGO2 ANXA3 DYSF ARHGAP18 IRAG2 GPR68 DUOXA1 CD82 CLDN11 LAMP5 HIF3A NGF COL4A4 TPD52L1 CCRL2 RASSF5 GFOD1 SYNE2 CPVL MYORG MYCN PDE1A TLR4 CSGALNACT1 CNTNAP3B SH3TC1 BCAM PREX2 RASAL3 PITPNM3 DLG2 ANGPTL1 SPARCL1 XIRP2 HOXC8 SGCE COLEC11 CMPK2 ADAM23 MTARC2 SEMA6B GNG11 ADAM15 HLA-B PCDH1 DLK1 SCHIP1 RAPGEF3 TBC1D8 SLC13A5 JAG1 CMKLR2 INMT ZBTB16 ANG ESAM KCNA5 ARX EDN1 CD22 LRRN3 TRPV2 TCEA3 RBM47 SPTBN1 CSTA STAT5A CD93 ABI3 PLA2G5 PDE1B SHE RAMP3 CYYR1 CYP39A1 GIPC3 KIAA1217 EPHA3 MYRIP EPAS1 GALNT5 SLCO2A1 CPNE5 TMCC3 TM4SF18 ERG SP6 PLAAT4 HLA-DQB1 CARMIL1 SERPINI1 CD207 N4BP2L1 KCNH4 SLC19A3 CLEC1A HIP1R DHRS2 ELL2 ZNF385D NFATC1 ITIH5 KLHDC8A SERTM2 SLCO2B1 LRRC38 PHACTR1 PROK1 GAP43 HOXC9 AEBP1 PPP1R16B RCAN2 LPCAT2 FMO5 SEL1L3 TMEM255A HOPX PPP1R13L ZFPM2 SLIT2 TSPAN8 POU6F2 MT1E RBKS SPINT2 CHRDL2 NUGGC RFLNA RASGRP3 DNASE1L3 IFI27 JCAD CALHM5 CD74 TXLNB APLN IL6 NOVA2 ARHGAP31 TMEM176B INSR GIMAP7 SFRP2 NSG1 RNASE1 CCL11 ST6GALNAC5 ADRB3 CD300LG HMGCLL1 AKR1B15 HRH1 ADAMTS18 CHI3L2 CNR1

Column: mmc6.xlsx-B_Disease_gene_lists-Rekker_2017_DOWN_297
Genes (265): FAM227A TRIM17 MYL10 NRG2 MOXD1 TMEM132D GABRA3 RNF150 CBLN1 KLK13 SYT16 SHANK2 GPR162 KHDRBS2 GABRQ MS4A8 ASPA CNTFR GUCY1A2 PIP5K1B SEMA5A ADAMTSL4 ESRRG NKAIN3 CABCOCO1 IGF1 PGRMC1 AADAT NRXN1 CACNB4 H2BC9 ZNF704 SYT1 LRRTM4 SPTSSB CDH10 FAM9B KLK4 CACNA1G ASIC2 EMILIN3 NREP KIAA1210 NEFL SLC5A3 LFNG PCDH9 SHD ANKRD13B EDAR CADM2 ELMOD1 PCSK5 GDF7 ARHGAP28 FOXJ1 KCNS2 LRFN5 EDN3 NELL2 P2RY14 TTYH3 DNM1 TMEM120B AVPR1A CNTNAP1 B4GALNT4 LINGO2 C16orf46 GFRA2 RTN4R SCN5A B3GALT5 DPP10 VWC2 HPGD KCNN1 ABCD2 ADGRB3 BCHE LSP1 CAMK4 FAM162B TAF7L MEX3A RIMS1 HELLS DUSP15 FBLN7 CKB GDF11 S1PR2 HOXA13 RORB LRRC4B PKD1L2 FNDC5 DBX2 BCAN COL27A1 HS6ST3 GLIPR1 TCF7 HPSE2 SYCP2 PIP5KL1 SLC8A1 MYLK2 KCNIP4 SLC26A7 DKK1 SLC38A5 PPM1L ITGA4 ATP1B2 HOXA3 SRPK3 KCNH2 JAZF1 PMEPA1 EMX2 GOLGA7B QPCT APCDD1 GPR22 DEFB124 FOXL2NB DLK2 DPF1 CDH20 SFRP1 FREM1 SRCIN1 TUB LPAR1 FOXD2 SH3BP1 CLMB LRRC7 RBM24 GPR37L1 GCK MMP16 ADAMTS16 DIRAS1 KLK3 PCDH18 C1GALT1C1L CACNA1D TMEM196 DOK7 SLC39A6 ALDH1A1 MEIS1 SHISAL2A ST6GALNAC3 KLHL13 ZSCAN1 CRACR2A HOXA11 GINS4 GRHL2 CRYM CARD9 SPATA31C2 COL6A6 NTNG1 GYPE PTCH1 DTX1 TMEM26 KCTD8 ALDH1A2 HSD11B2 ADAMTSL5 KIF21A EDNRA ISOC1 ENHO REM1 TTBK1 SV2C DENND2A KCP NLGN1 HOXA10 GPSM2 RCOR2 BMP7 EXTL1 OSR2 CNIH2 REEP6 TMEM132B SDK1 CBLN2 SLITRK6 SLC5A2 ATP1A2 PTH1R RAB42 TSHZ3 ADAMTS9 TMEM35A SLC2A13 HOXA5 ETNPPL PLPPR4 CD248 SMTNL2 SPRN WFDC1 FBN2 TBX3 SDK2 SALL1 KAZALD1 PDE5A RAPGEFL1 HOXB3 HOXA9 TMEM132C PRRT4 PIK3C2G PKIB ARSJ SLC1A7 CDCA7 TNC C6orf118 NTN3 LRRTM1 SLC6A8 KLK2 SLC29A4 FAM222A PEMT ADSS1 DNAI3 FOXA2 IRF8 CER1 ZNF185 SP9 PAPPA MCOLN3 FOXL2 ANO1 ECM1 MMP26 EPHB6 GNAO1 C17orf58 SYT2 LRRN1 ZNF516 GALNT17 PTPRD KLK1 F10 COL7A1 PGBD5 MYL3 PPP2R2C CRABP2

Column: mmc6.xlsx-B_Disease_gene_lists-Tamaresis_2014_allAb_UP_398
Genes (349): ELMO3 SH3GL1 ARF3 PPDPF HELZ2 PIK3R2 RABAC1 MAP1LC3A C1QTNF1 MAPKAPK2 CCDC124 ZNF579 MCRS1 PKN1 CDR2L ZBTB7B PRRC2A RGMA GYS1 RRP7A SH3BGRL3 CNN1 PRMT2IP TECR ZBTB45 BCL9L LRRC61 ELK1 SERPINE1 KLF16 NRGN SBNO2 ABTB1 CHMP6 ISYNA1 PHLDB3 SLC38A10 NCLN VSIR FIZ1 WDR90 BBLN RCN3 OCEL1 PRR14 CPTP PALM AKT2 ELN LAMC3 PDZK1IP1 HECTD3 RABGGTA CENPB PTPRCAP PRRT1 EMP3 VARS1 LMF2 SLC48A1 PPP1R15A ZNF500 CNOT3 ZDHHC24 SMIM29 CCL3 PDLIM7 RUSF1 RHOG SLX1A ZNF254 MYPOP IL32 TCIRG1 ARHGDIA SACK1H SPTAN1 DXO TLE2 UBALD2 FKBP8 CYB561D2 RHBDD2 RAD23A YIPF3 G6PC3 DUSP1 CERCAM MOSPD3 SORBS3 MAF1 BICRA MAPK3 FXYD5 POLRMT FARSA CTF1 SAMHD1 GPSM3 PCDHGA1 LPCAT4 CD37 CD74 FLYWCH1 SMTN EEFSEC CITED4 PPP1R18 SPSB1 MAP2K3 YIF1B PAK4 KCTD13 MTFP1 NOTCH3 STXBP2 CDC42EP4 UCP2 ZNF574 B4GALT1 WFS1 NUAK2 GP1BB OTUB1 VWA1 ADRM1 DHRS13 RAB4B RFNG TRPT1 VAMP2 EML3 RHOB AP2A1 APOD RAMP2 GPR153 TLCD1 UBXN6 STING1 CLIP3 AGRN MELTF TSLIG3C SLC7A5 KIAA2013 PRAF2 CTXN1 ZNF385A INO80B AAAS GPAA1 MAFK FXYD1 UBALD1 TGFB1 NECAB3 PNKD ABHD14B DPP7 CHST12 LTBP4 PTPN23 ALG3 COL6A1 ZNF580 PCIF1 TMEM39B BCL3 SHARPIN BSG XAB2 CORO1B NRSN2 GOLGA6L4 PRSS8 GIGYF1 NR4A1 IER2 HMGA1 RIN3 PLTP SYDE1 GPR157 IER3 ZYX JOSD2 FOS CSRNP1 GHDC NUCB1 FOSB MED16 PTPA PLSCR3 DOT1L GAS2L1 RAB1B LDOC1 ACD GNLY TBC1D10B MYADM G6PD MBD6 FOXP4 C1QA TMEM176A ABHD12 MTSS2 GRWD1 DCHS1 JUNB PEX14 NAPA DMWD NBL1 JMJD8 EPHX1 ALDH16A1 BGN PIP5K1C MTCL2 ERI3 TMEM187 MCRIP1 ANAPC2 MAP1S MBD3 THAP7 SOD3 UCKL1 TRAPPC1 RBCK1 NAT14 MGRN1 CIAO3 TPSAB1 C8orf82 TRADD ACTG2 TSC22D4 ZDHHC12 PCGF2 PAM16 PRF1 BCAM PLD3 SLC75A1 SREBF1 SLC27A1 TESK1 CTSW SOCS3 PIM3 BANF1 SFN CLPTM1 PLEC APEX2 VAT1 YIPF2 MEN1 FASN FURIN CDC42EP1 BAIAP2 PNPLA6 TRIM47 BTG2 ZFPM1 TMUB1 PTP4A3 ZNF467 RAVER1 EFHD2 STRN4 ARRDC1 MAP3K11 SCAMP4 TYMP BCKDK TPSB2 ARFIP2 PCGF1 UBXN11 USP21 BTBD2 SLC33A2 ITGA5 PPP4C HGH1 FAM3A CDK16 SHKBP1 GRINA RAC2 DCAF15 SF3A2 YDJC SUN1 ATP13A1 MEPCE TP53I13 SUZ12 SMYD5 SERTAD1 TFEB SOX13 SLC67A1 CLEC3B RNF26 ZFP36 SLC35A2 SLC4A2 AVPI1 PRKCSH CRIP2 EGR1 ADAT3 ZNF628 IGFBP6 TMEM54 CREB3L1 STARD10 CLN3 EPPK1 TMEM161A TADA3 DGKQ MIB2 C11orf68 CYB561A3 MAPK7 SLC2A4RG SPRYD4 IDUA TREX1 ZFPL1 IGSF8 XYLT2 PAXX CHST14 ARPC4 COPE MXRA8 NRM ATP13A2 ITGB4

Column: mmc6.xlsx-B_Disease_gene_lists-Tamaresis_2014_allAb_DOWN_566
Genes (483): PHKB ITSN1 BBX PTER FAM20B KPNB1 HNRNPDL AIDA MBD4 SWAP70 BBOF1 ZNF655 NCBP1 FAM204A GOLIM4 MYEF2 LARS1 EBAG9 MARF1 GCNT1 MTUS1 KBTBD6 PIK3C2A NT5DC1 MATR3 SDC2 PTGR3 SSRP1 PPP1R12A ZNF140 SPAG9 INTU TMEM181 RECQL HSPA4 CDC27 SLF1 PPIG DDX50 NIP7 SEPTIN11 PAPSS2 SRPK2 CDC50A TRAPPC11 SCARB2 TRAPPC13 LOX PGM3 RPA1 FRYL RCBTB1 USP47 LPIN1 B4GALT4 RANBP9 ACTR2 RARS2 RPRD1A UGT8 GSAP PRSS12 PRP4K KRR1 LYZ UPF3A ATP6V1C2 KIF21A G2E3 BRCC3 BCLAF1 DBT TRAPPC6B TCF4 JMJD1C TTC8 SMURF2 PCSK5 SYNJ2BP MBNL1 MYOF ZMYND11 MRS2 FOXN3 HERPUD2 KLHL9 SNX2 UBE2W EFHC1 JAK1 GLUD1 ELP2 TRIM24 SLC37A3 HSDL2 PPP2R5C GGNBP2 MED1 SYNJ2 USP46 ORMDL1 BTBD7 HPS5 CEP70 KCTD20 POGK PALM2AKAP2 LLPH ODF2L PIK3CA LZIC ELOVL6 SPTLC2 HNRNPR ATP2B1 YIPF5 IL13RA1 LARP4B FKBP14 ALDH1A1 WASL VIRMA MOB1A CEP43 SLC30A5 LOC389831 ATG5 ZNF302 RSPRY1 IL6ST ZNF195 ANP32A HSPD1 PTPN11 SRP72 MIB1 EIF5 HIP1 FER OSBPL1A YWHAZ TCAF1 SLC25A36 DDX18 DNAJC10 NBR1 NT5E KRIT1 EPB41L2 DPH3 BIVM RYK ATP6V1C1 HACD3 UPF2 DIO2 USP34 CCDC186 NNT YTHDC2 USP16 GALNT7 SPATA18 CRK MRPS10 ATMIN ZNF22 CNOT8 CERT1 RABEP1 CAPRIN2 ABHD2 TUG1 PEG3 IQGAP1 PNPT1 COA7 CFI COG6 ANKRD13C FNTA OXR1 UFL1 HSP90B1 RAB12 SRSF11 TMEM87B BBS2 HDGFL3 LYRM2 UTP23 SYNCRIP OGT RAB1A PLCB4 CAPN7 RSF1 DCDC2 ARL6IP5 RBM25 TTL ANKRD11 PPAT HSPA8 UBXN7 IGF2R ADAMTS6 TXLNG ARHGAP18 CNOT7 ZNF146 MAP4K5 DHX40 LIMS3 DHFR ESF1 MAN2A1 ITGB1 CBX3 FGFR1OP2 CAT DDX3X TMEM17 TNPO1 TIA1 CDC16 NUDT21 INTS7 SMARCC1 CAP2 DCAF16 PSMD1 IFT74 MYH10 MTERF2 HSPA9 CUL4A FNDC3B RAD50 HSP90AB1 SPEN EIF4G3 TARS1 CCZ1 C5orf24 DNAJB14 SNTN MRPS14 SLAIN2 USP1 SPATS2 ECPAS SEC22C YWHAB ABAT GNL2 ZMYM4 ZNF25 DYNC1LI2 TACC1 BAG5 TRIP4 POGLUT3 SS18 ZNF148 SET EIF3A PLA2G12A ARID4B GNAQ ITPR2 ASPH USP48 AGR3 MPHOSPH10 ZNF23 CADM1 SMG1 LAMB1 UPF3B SINHCAF HIBADH GALNT1 DCAF6 NRBF2 IFIT3 TNFSF10 CAST INTS6 ELF1 CALU ITGA6 NUFIP2 RPGRIP1L SMCHD1 BRD7 LGALS8 FAP FBN1 NUCB2 TRMT6 CKAP5 RAB27A SMARCA5 EPRS1 MTIF2 LSG1 CEP57 METAP2 KANSL1L DHX15 SCFD1 NFE2L2 CFAP36 CTSO MPHOSPH9 STAG2 FBXW2 POLI TOR1AIP1 SNW1 RSRC2 APPL1 CALM1 SRSF1 ERCC5 DHX29 UBE2H ITPRIPL2 M6PR TAB2 LYPLA1 PGM2L1 PRPF39 XAF1 SSB DIS3 UBE2J1 TMEM144 VPS35 DNM1L CHURC1 ZNF420 IPO7 MARCHF7 NUCKS1 COG3 EZR SMAD4 EZH2 GDI2 ATP6V1D DRC11 GART IKBIP ZKSCAN1 MCOLN3 ZNF226 FAM120A ELP1 CEP83 MASTL BLOC1S6 ZNF397 WAC GRAMD1C IPO11 DCAF7 PTPN4 MED13L TTF1 ARLN BUB3 MEF2A CDC5L SKIC3 PTP4A2 PBDC1 ATP6V1A KIZ RIOX2 RNF14 MSH6 GAPVD1 PKP4 IFI16 NBN IL33 MYO1B TTC3 HSPH1 ZNF277 WASF2 PLOD2 KLHDC10 PHACTR2 PNRC2 DIS3L PALLD TMED2 FERRY3 ZNF24 PCYOX1 B3GALNT1 MTPAP SNX5 NLK OGFOD1 AASDHPPT ARFGEF2 TGS1 NPEPPS ABRAXAS1 DZIP3 SBDS CTNNB1 NEMF RPAP3 KPNA3 WDR48 TFAM ZC3H7A UBXN4 IMPACT ATR RAD21 FBXO9 ASAH1 WDR19 RSL1D1 CCT2 ERBIN MTMR2 PPP2R5E PLRG1 NUS1 ENPP5 SRGAP2C SERBP1 HNRNPH1 ZFP90 AHCYL1 NAA15 PIBF1 XRN2 THUMPD3 EDRF1 SPATA7 MIMS2 RIT1 POLD3 VPS54 PPID SGK3 ARIH1 RHOQ CALD1 AP3B1 CIPC KMT2E DSG2 PPWD1 ANKIB1 ITFG1 LDAH PAPOLA RBBP6 RCN2 SUPT20H TAF11 SMARCA1 URI1 THOC2 VCAN SMC3 NIPBL RBBP5 AIMP1 CCDC88A GPAM RIOK3 SLC39A6 DCUN1D4

Column: mmc6.xlsx-B_Disease_gene_lists-UCEC_TCGA_mutated
Genes (509): FLNC KNTC1 DNAH10 ALPK2 PCDH15 DOCK3 ABCA12 NBEA LCT CELSR1 CHD9 TRRAP ATR THOC2 LRRC7 HDAC6 NFASC JARID2 NHS KANSL1 GOLGB1 HSPG2 MUC16 NIPBL BSN OBSCN ZFHX4 DNAH9 ANK2 ARID5B PRUNE2 KRAS BCOR VCAN FAT4 PHKA2 DOCK4 RNF17 TNRC18 TPTE FANCM SPTAN1 CNTN6 ZAN BCORL1 MACF1 ADGB EP400 FCGBP ATAD2 CTNNB1 BRD10 SPTB MUC17 SI CNTNAP2 COL12A1 ZMYM3 KIF26B FBN3 SETD2 MYOM1 DNAH14 PCNX2 TAF1 GRIN2A CUX1 FAM135B RELN SPEF2 PLXNB2 PLCE1 TNXB AHCTF1 ABCC2 MAGEC1 CEP350 CFAP65 RIF1 UBR5 MED12 NOTCH3 SCN2A TRIO OTOGL INPPL1 ASPM MYH7 PCNT FMN2 IQSEC2 KAT6A PI4KA CEP290 CENPF SAMD9L ANKRD30A GON4L SCN10A CELSR2 ABCA13 F8 ABCB1 JAK1 DSCAML1 TENM1 PKD1L1 CAD WNK3 RIMS2 MTUS2 CHL1 COL22A1 MEGF8 XRN1 MYOM2 NAV1 HEATR1 AKAP6 MYO18B ARID4B DYSF CHD8 USF3 NF1 NOTCH2 PKD1 CHD7 MYH10 ANKRD11 CADPS KIDINS220 WWC3 PTPRZ1 ITPR3 MYH14 SIPA1L2 GREB1 PKHD1L1 MAGEC3 APOB FBN2 UNC80 DNHD1 TG CDH23 MAP1B FN1 ARHGAP21 UNC79 CAMSAP2 ZC3H13 PPP1R3A DNAH12 KIF21A NID2 CNOT1 DSP DMD SPTBN5 FBXW7 PLXNA2 IGSF10 ITSN1 MDN1 PXDN SLITRK4 ASCC3 ACACA FBN1 TIAM1 ATP11C FRYL WDFY4 MYH3 PIEZO2 CSMD3 RASA1 C3 SPEN DNAH5 MYO3A ADGRG4 ZNF536 TAF1L SVIL F5 AK9 ANKRD26 WDFY3 NCOR2 MYO10 CHD3 CMYA5 HIVEP3 ROS1 SPAG17 SHPRH RANBP2 RYR1 PCDH19 AKAP13 IGSF9B ATP2B3 DYNC2H1 CSMD2 TNIK POLQ POLA1 TENM4 HERC1 NCKAP5 MED13 LAMA3 SCN1A TPR PLXNA4 ASXL3 NCOR1 VWF DNAH6 PRKDC PIKFYVE MAP3K1 SDK1 SORCS1 CPLANE1 UTP20 DMXL1 KMT2B CACNA1A MED13L VPS13C TTK EPHB1 ZFHX3 BRCA2 EML6 FAT2 STAB2 DNAH8 HRNR SPTA1 DIDO1 PAPPA2 NALCN DNAH7 TSHZ3 UBR4 TRANK1 LYST PTPRD AHNAK2 DMXL2 CIT SZT2 ALMS1 TENM2 PDE4DIP EYS ATM PKHD1 TTN CACNA1F TRPM3 COL5A1 REV3L CDH10 PTPN13 KIF21B CACNA1C PPP2R1A NRAP GLI3 WDR87 MYH8 PCDH9 SPTBN1 BIRC6 SCN9A GPR179 PTPRB UNC13C AKAP9 SIPA1L1 ARID2 DNAH2 DOCK7 XIRP2 NEB ARID1A MGAM FAM47C KIF20B DCHS1 SCN3A DYNC1H1 PLEC TRIP12 LRP1 AHNAK HECTD1 CHD5 ANKRD17 JMJD1C ITPR1 ASH1L COL6A6 MED12L DOP1B DNAH1 FREM1 FAT3 ARHGAP35 ACVR2A APC AFF2 CCNB3 FRAS1 SYNE1 HMCN1 VPS13B DNAH17 LRP1B CACNA1D LRP2 SCAF4 RIMS1 PDZD2 CUL9 TENM3 RYR2 ZNF462 CFAP47 RP1 HIVEP2 HTT PPFIA2 ABCA9 LRRIQ1 SPTBN2 GPR158 BAZ2B PCDHA12 SORL1 SLITRK3 HUWE1 COL11A1 HYDIN TCF20 SMG1 TRIOBP MYO15A DMBT1 RNF213 DST SCN5A PIK3R1 CHD4 CFAP54 VPS13D ABCA4 USP9X MYO7A POLE SYNE2 MROH2B SVEP1 ANK1 FAT1 ANKHD1 MYCBP2 DNAH3 EP300 LRBA CTCF CSMD1 USP34 ANKRD30B GTF3C1 ERICH3 HECW1 ITPR2 ACACB NRK RNF43 THSD7B RYR3 IRS4 MSH6 CACNA1E MTOR PIK3CA FNDC1 BOD1L1 RGPD3 PTEN FLNB RB1 DOCK2 TTC3 SYCP2 KDM3B HIVEP1 VPS13A MYH1 KMT2C SPEG DCHS2 ZZEF1 PTCH1 NBEAL1 SRRM2 MYO9A KALRN HCFC1 LRRK2 DOCK11 TP53 SHROOM2 TEX15 PRRC2C MCF2 BRWD1 RPL22 FGFR2 ANK3 HECTD4 PTPRT SCN11A IGSF1 FRY CELSR3 ZNF292 KIAA1217 CNTNAP5 DOCK8 DOCK1 RP1L1 ADGRV1 LAMA1 LRTM3 SACS COL6A5 CPAMD8 FREM2 FSIP2 CENPE UTRN KMT2A NAV3 BLTP1 ADGRB3 MYH2 ICE1 KMT2D NUP210L RBBP6 CACNA1B HERC2 CUBN MYO16 MGA NSD1 NAV2 GIGYF2 ZDBF2 SAMD9 EPPK1 MKI67 SDK2 DOCK10 LAMA2 COL7A1 SETX MUC5B ATRX SETD1B DCC DICER1 FLG MXRA5 TRPM6 DNAH11 DOP1A DOCK6 PXDNL FASN ROBO1 PCLO FLNA BTAF1 SRCAP ZMYM2 USH2A DSCAM MYO7B SEC16A IGF2R MUC4 CHD6 CREBBP ATP10A MAP1A MAP3K15 MYH6 HECW2 COL6A3 BRWD3

Column: mmc6.xlsx-B_Disease_gene_lists-UCEC_TCGA_CNA
Genes (417): YEATS2 RTP4 PARL H3C13 VPS72 H2AC18 CASP14 URI1 BOLA1 NCEH1 RPTN NRROS PIAS3 H2BC18 SCAMP3 MYC ACTL6A PIGX POLR3GL OAZ3 SMARCA4 IGF2BP2 NCBP2AS2 ATP11B HRG FMO5 POLR2H TRMT1 CEP19 EFNA1 GBA1 TMEM79 P3H2 AP1M2 NACC1 ZBTB7B NKX6-3 UBXN7 LYL1 SELENBP1 ZNF536 CELF3 FGF12 UBQLN4 PRUNE1 BCL2L1 SLC50A1 SEC62 PI4KB NBPF9 NOTCH2NLA NUP210L TNFSF10 PAK2 NBPF14 RUMY2 WDR53 LAPTM4B MLLT11 SEMA6C SLC2A2 GPAT4 TUFT1 CCDC50 LPP CHD1L IL1RN FBXO45 PLEKHO1 ATP13A3 VPS45 HTR3E CIART MAGEF1 GOLPH3L BCL9 BGLAP SV2A MEX3A GPR160 PKLR ETV5 LRRIQ4 RPL39L TP63 TARS2 PRPF3 ITGA10 CGN TRA2B ACTRT3 MRPL9 SST PRKCI PLEKHF1 MYNN COX4I2 NFIX ERBB2 RFX5 BCL6 LIPH SCNM1 KCNMB3 S100A10 OR1I1 DNM2 NBPF15 STARD3 LAMP3 XXYLT1 RNF168 NDUFB5 INTS3 TMEM41A UQCRFS1 PPIAL4D NBPF8 GRB7 GSDMC THEM5 UTS2B SOX17 LRRC15 ARNT SLC51A PSMD2 TMOD4 HTR3C SSR2 MINDY1 HORMAD1 ATP13A4 QTRT1 NCBP2 POU5F1B ANKRD35 GPHRA CCT3 SYDE1 EIF4G1 SENP2 USP13 SLC27A3 H4C14 NUDT17 ZMAT3 VPS8 PPIAL4E RTP2 TTC14 LRP1B TIPE2 KNG1 MELTF MUC4 SNX27 NAALADL2 CHRD DNAJB11 POLR3C RUMY4 EFNA3 CTSK B3GNT5 DAP3 EPHX3 TCHH FAM43A PEX5L PRKAB2 RXFP4 TPRG1 THEM4 S100A11 FNDC3B RTP1 SEC22B PDE4DIP CACNA1A MRPS21 CRYGS PMF1 DENND3 CLDN16 OTUD7B CA14 DCUN1D1 SETDB1 IL1RAP PPIAL4G LINGO4 DVL3 FYTTD1 ASH1L CTSS SLC44A2 MASP1 EHHADH TDRKH POFUT1 VHLL FXR1 SENP5 SOX2 ADIPOQ PLAGL2 EIF2B5 FAM131A PSD4 RUMY3 ANK1 MECOM NPR1 PPIAL4A MSTO1 PPP1R1B LYSMD1 TCAP MRPL47 TRIM46 PSMB4 TMEM207 CDKN2D SF3B4 ZDHHC19 PIGZ SYT11 ACP6 ADAMTSL4 DPM3 PAX8 EIF5A2 DCST1 MIEN1 RPL22L1 MUC1 BRD4 TSACC DCST2 ACAP2 TBCCD1 KHDC4 HCN3 IKZF3 KAT6A POGZ PLD1 CLK2 HJV PMF1-BGLAP ENSA MTMR11 SNAPIN GLMP ATP13A5 S100A14 PIP5K1A DLG1 NLGN1 ENTREP3 MAP3K13 CLDN11 CLCN2 PAQR6 GMNC TMEM44 EPHB3 EIF4A2 THPO TFRC H2AC21 RUSC1 GADD45GIP1 SLC25A44 PIK3CA ARHGEF2 CCNE1 SMG5 BNIPL GPHRB APH1A H2AC20 PLAT MUC20 MCL1 PGAP3 GABPB2 NOTCH2 LAMTOR2 SKIL STX10 PCYT1A C2CD4D DYNLT2B CHTOP LRCH3 PSMD4 DRC9 HACL2 GP5 CCDC39 MTX1 RORC RPRD2 LSG1 YJU2B POP4 GJA5 KRTCAP2 FDPS ANXA9 NBPF10 KRI1 VSTM2B ST6GAL1 CDC42SE1 SAMD7 H3C15 NBPF12 CD160 CLDN1 TEKTL1 ANKRD34A TNK2 ILF3 RFC4 LRRC31 MB21D2 H2BC21 APOD AP3M2 NOTCH3 KIF3B CPN2 ECT2 AP2M1 TNIK IER2 LRATD2 RAD23A PLAAT1 GHSR ALG3 TSHZ3 ZNF639 HES1 LMNA TXNIP OPA1 CERS2 LRRC34 TBL1XR1 GATAD2B NBPF11 PEX11B NBPF20 YY1AP1 LMLN RNF115 S100A16 ECE2 TM9SF4 THBS3 RIT1 SMCO1 ABCC5 PYDC2 TM4SF19 DGKG FCGR1A PHC3 RUBCN RPL35A S100A1 BDH1 ADAM15 LIX1L PDZK1 TMEM212 S100A13 ECM1 ILF2 TNFAIP8L2-SCNM1 GON4L KLHL6 KCNMB2 RAB25 RBM8A GNB4 ANP32E SEMA4A DNAJC19 KLHL24 HTR3D RIIAD1 SPATA16 AHSG MAP6D1 OSTN TCHHL1 MCF2L2 MCCC1 FETUB ABCF3 SLC1A6 CYRIB ZNG1B SLC7A14 GJA8 PNMT VWA5B2 CAMK2N2 PPP1R2 ZNF687 MTDH MFN1
